Paper: PMC8498920
Gene lists read by software from the paper's tables and supplementary files (Rummagene). Names were converted to human gene symbols, whatever the organism studied; row order is not kept.

Column: mmc10.xlsx-Table_S4-Unnamed_2
Caption: Supplementary Table S4
Genes (49): AHSG AKR1B1 AKR7A2 ALDH2 AMBP APOE ARMH3 BCAP31 BOLA2 CA2 CACYBP CCT3 CCT4 CLEC4M CLIC1 CNPY2 COX5B CRAT CS CTH DCPH1 EIF3K EIF4H EPHX1 ESD FABP5 FBP2 GAPDH GET3 GGH GGT5 GMFB GSTZ1 IBA57 KRT19 LGALS3 NID1 NUCB2 PHPT1 PKM PPIA PSMD10 RIDA SERPINA1 SERPINA3 SFN TAGLN2 TUBB4B VPS29

Column: mmc9.xlsx-Table_S3-Unnamed_2
Caption: Supplementary Table S3
Genes (22): APOE CA2 CHID1 CLEC4M COL1A1 COL1A2 CRAT DCPH1 EPHX1 GAPDH GET3 GGH GYG2 HOGA1 ITIH3 KRT19 PHPT1 QNG1 SFN VCAN VPS29 WDR1

Column: mmc8.xlsx-Table_S2-Unnamed_2
Caption: Supplementary Table S2
Genes (1284): A1BG A2M AADAT AAMDC AAMP ABAT ABCC2 ABHD10 ABHD11 ABHD14B ABI3BP ACAA1 ACADL ACADM ACADSB ACAT1 ACAT2 ACMSD ACOT13 ACOT7 ACOX1 ACOX3 ACP6 ACSL5 ACTB ACTBL2 ACTC1 ACTL6A ACTR1A ACTR3 ACY3 ACYP1 ACYP2 ADA ADA2 ADHFE1 ADI1 ADIRF ADK ADO ADPRH ADSL ADSS2 AFM AFMID AFP AGMAT AGT AGXT AHCY AHSA1 AHSG AIF1 AIMP1 AK1 AK2 AK3 AKR1A1 AKR1B1 AKR1B10 AKR1C1 AKR1C3 AKR1C4 AKR1D1 AKR7A2 AKR7A3 ALAD ALB ALCAM ALDH16A1 ALDH1A1 ALDH1A2 ALDH2 ALDH3A1 ALDH4A1 ALDH6A1 ALDH7A1 ALDH8A1 ALDH9A1 ALDOC ALPL AMBP AMDHD1 AMT ANGPTL6 ANXA1 ANXA2 ANXA4 ANXA5 AP1M1 AP2M1 AP2S1 AP3D1 AP3S1 APCS APEH APIP APOA1 APOA2 APOA4 APOB APOC1 APOC2 APOC3 APOD APOE APOH APOL1 APOL2 APP APRT ARF1 ARF5 ARF6 ARFIP1 ARG1 ARHGAP1 ARHGDIA ARHGDIB ARIH1 ARL3 ARMC1 ARMH3 ARPC2 ARPC3 ARPC4 ARPC5 ARPC5L ARSA AS3MT ASAH1 ASF1A ASGR1 ASMTL ASPDH ASS1 ATAD3B ATG3 ATIC ATP5F1A ATP5F1B ATP5F1D ATP5IF1 ATP5PD ATP5PF ATP6V1B2 ATP6V1C1 ATP6V1E1 ATP6V1F ATP6V1G1 ATRN AUH AZGP1 AZU1 B2M BABAM1 BAG2 BAG6 BCAP31 BCCIP BDH2 BGN BID BKGD BLMH BLVRA BLVRB BOLA2 BORCS5 BORCS6 BPGM BPHL BPNT1 BRK1 BSDC1 BUB3 C11orf68 C1QB C1QBP C1QC C1R C1S C2 C3 C4A C4B C4BPA C5 C6 C7 C8A C8B C8G C9 CA1 CA2 CA3 CA5A CAB39 CACYBP CALM1 CALR CALU CAPG CAPN1 CAPN2 CAPNS1 CAPZA1 CAPZA2 CAPZB CARHSP1 CASP1 CAVIN1 CBR1 CBR4 CBX3 CCDC50 CCS CCT3 CCT4 CCT5 CCT6A CDH13 CDKN2A CDKN2C CDO1 CES1 CES2 CETN2 CFB CFH CFHR2 CFHR5 CFI CFL1 CFL2 CHI3L1 CHID1 CHM CHORDC1 CIAO1 CIAO2A CIAPIN1 CIRBP CKAP4 CLEC3B CLEC4M CLIC1 CLIC4 CLN5 CLNS1A CLTA CLTB CLU CLYBL CMAS CMBL CMPK1 CNDP2 CNN2 CNN3 CNPY2 COL12A1 COL14A1 COL15A1 COL18A1 COL1A1 COL1A2 COL4A2 COL5A1 COL6A1 COL6A3 COMMD4 COMT COPA COPE COPS3 COPS4 COPS6 COPS7A COPS8 COPZ1 COPZ2 CORO1A CORO1B CORO1C COTL1 COX5A COX5B CP CPB2 CPM CPN2 CPOX CPPED1 CPQ CPVL CRAT CRK CRKL CROT CRP CRYL1 CRYM CRYZ CRYZL1 CS CSDE1 CSRP2 CST3 CSTA CSTB CTBP1 CTBS CTH CTNNB1 CTSA CTSB CTSC CTSD CTSH CTSS CTSZ CUTA CUTC CYB5A CYCS CYGB CYP2A6 CYP2C9 CYRIB CZIB DAO DBI DBNL DCD DCN DCPH1 DCPS DCTD DCTN3 DCTPP1 DCUN1D1 DCXR DDAH1 DDAH2 DDB1 DDB2 DDC DDI2 DDRGK1 DDT DDX19B DDX39B DDX6 DECR2 DEK DENR DERA DES DGLUCY DHRS11 DLD DNAJA1 DNAJB1 DNAJB11 DNAJB2 DNAJC1 DNAJC8 DNASE2 DNPH1 DPP4 DPP7 DPYSL2 DPYSL3 DRG1 DSTN DTD1 DTYMK DUSP3 DUT DYNLRB1 EBNA1BP2 ECH1 ECHDC1 ECHDC2 ECHDC3 ECHS1 ECI1 ECM1 EDF1 EEF1B2 EEF1D EEF1G EFEMP1 EGFR EIF1 EIF2S3 EIF3E EIF3F EIF3G EIF3H EIF3I EIF3K EIF3L EIF4A1 EIF4A2 EIF4A3 EIF4B EIF4H EIF6 ELANE ELAVL1 ELOC EMD EMILIN1 EML2 ENO1 ENO2 ENO3 ENOPH1 ENSA ENTPD5 EPHX1 ERAP2 ERH ERO1A ERP29 ESD ETF1 ETFB ETHE1 EVL EXOSC8 EZR F13A1 F2 F9 FABP1 FABP2 FABP3 FABP4 FABP5 FAH FAHD1 FAHD2A FAM107B FAM114A2 FAM3C FAS FBLN1 FBLN2 FBLN5 FBN1 FBP1 FBP2 FBXO4 FCGR3A FDPS FDX1 FGA FGB FGG FGL1 FGL2 FHL1 FKBP1A FKBP2 FKBP3 FN1 FN3K FNTA FSCN1 FSTL1 FTH1 FTL FUCA1 FUCA2 FUOM G3BP1 GAA GABARAPL2 GALE GALK1 GALK2 GALM GALNT2 GALT GAMT GAPDH GART GAS2 GATD1 GATD3 GATM GBP1 GC GCHFR GCLM GDA GET3 GFUS GGACT GGCT GGH GGPS1 GGT5 GIPC2 GK GLO1 GLOD4 GLOD5 GLRX GLRX3 GLRX5 GLUD2 GLUL GLYAT GLYATL1 GM2A GMFB GMFG GMPPA GMPPB GMPR2 GNAI2 GNB1 GNMT GNPNAT1 GNS GON7 GOSR1 GOSR2 GOT2 GPC1 GPC6 GPD1 GPD1L GPI GPX1 GPX3 GRB2 GRPEL1 GSN GSS GSTA4 GSTK1 GSTM1 GSTO1 GSTP1 GSTT2 GSTZ1 GUSB GYG1 GYG2 H2AX H2AZ1 H3-3A H6PD HADH HADHB HAGH HAT1 HBA1 HBB HBD HBG1 HDAC6 HDDC3 HDHD2 HDHD3 HEBP1 HEBP2 HEXA HEXB HGD HIBADH HINT1 HINT2 HK3 HMBS HMCN1 HMGCS1 HMGCS2 HMOX1 HNMT HNRNPF HOGA1 HP HPCAL1 HPD HPGD HPRT1 HPX HRG HSD11B1 HSD17B10 HSD17B13 HSD17B14 HSD17B8 HSDL2 HSPB1 HSPE1 HSPG2 HTATIP2 HTRA2 HYI HYPK IAH1 IBA57 IDE IDH1 IDH2 IDI1 IFI35 IGFALS IGFBP1 IGFBP7 IGLL5 IL1RN IMPA1 IMPA2 INPP1 IPO5 IPO7 IPO9 ISCA2 ISG15 ISLR ISOC1 ISYNA1 ITIH1 ITIH2 ITIH3 ITIH4 ITIH5 ITPRID2 IVD JCHAIN JUP KCTD12 KHK KLKB1 KNG1 KPNA3 KPNB1 KRT17 KRT18 KRT19 KYAT1 KYAT3 KYNU L3HYPDH LACTB LAD1 LAMA4 LAMA5 LAMB1 LAMB2 LAMC1 LAMTOR1 LAMTOR2 LAMTOR3 LANCL1 LASP1 LBP LCN2 LCP1 LDHA LDHB LDHD LGALS1 LGALS3 LGALS3BP LGALS9 LIN7C LIPA LPP LRG1 LRP1 LRPAP1 LRRC47 LRRC57 LRRC59 LSM1 LSM2 LSM3 LSM6 LSM8 LSR LTF LUC7L3 LUM LXN LYPLA1 LYPLA2 LYPLAL1 LYZ LZIC LZTFL1 MAGOHB MANF MAP2K1 MAP7 MAT1A MAT2A MAT2B MATN2 MBL2 MCCC2 MCEE MDH2 MESD MGLL MIEN1 MIF MIX23 MLEC MLYCD MMAB MMP1 MMP7 MMP9 MMRN2 MOB1A MPI MPST MRPL49 MSN MSRA MSRB2 MTAP MTHFS MTPN MTTP MVK MYCBP MYDGF MYG1 MYL6 MYL9 MZB1 NAA10 NADK2 NAE1 NAGA NAGK NAMPT NANS NAPA NAXD NAXE NDRG1 NDUFA2 NDUFA5 NDUFS4 NDUFV2 NENF NFU1 NHERF2 NHLRC2 NID1 NID2 NIF3L1 NIPSNAP1 NIPSNAP3A NIT1 NIT2 NME1 NME2 NME3 NMI NMNAT1 NMT1 NNMT NOA1 NOP16 NPC2 NPL NPLOC4 NPM1 NQO1 NRP1 NT5C NT5C2 NT5DC1 NTAN1 NUBP1 NUCB2 NUDT19 NUDT2 NUDT3 NUDT9 NUP62 NUTF2 OCIAD1 OGN OLA1 OLFML1 OLFML3 ORM1 ORM2 OSGEP OSTF1 OTUB1 OXSM P4HA1 P4HB PACSIN2 PAFAH1B2 PAFAH1B3 PAGE2 PAGE5 PAICS PAIP1 PARK7 PARVA PAWR PAXX PBLD PCBD1 PCBD2 PCBP1 PCBP2 PCCB PCMT1 PCNA PCNP PCTP PDCD10 PDCD5 PDCD6 PDIA5 PDLIM1 PDLIM2 PDLIM5 PDLIM7 PDXK PDXP PDZD11 PEA15 PEBP1 PEF1 PEPD PEX19 PFDN1 PFDN2 PFDN4 PFDN6 PFN1 PGAM1 PGD PGGT1B PGLS PGM3 PGM5 PGP PHB1 PHF5A PHPT1 PHYHD1 PHYKPL PIGR PIN4 PIPOX PIR PITHD1 PITPNA PITPNB PKM PLBD1 PLBD2 PLD3 PLG PLIN2 PLIN3 PLPBP PLTP PLVAP PLXNB2 PM20D2 PMM2 PNP PNPO POLDIP2 POLR2D POLR2G POLR2H PON1 POR POSTN PPA1 PPAT PPBP PPCDC PPIA PPIB PPIE PPIF PPIL1 PPIL3 PPME1 PPP1CB PPP1CC PPP1R2 PPP1R7 PPP2CA PPP2R1A PPP3R1 PPP4C PPP6C PRAP1 PRDX1 PRDX2 PRDX3 PRDX4 PRDX5 PRDX6 PRELP PREP PRG4 PRKAG1 PRKAR1A PRKAR2A PRMT5 PROS1 PRPF19 PRPS1 PRPS2 PRPSAP2 PRRC1 PSAP PSIP1 PSMA2 PSMA5 PSMA6 PSMB1 PSMB10 PSMB2 PSMB4 PSMB5 PSMB6 PSMB7 PSMB8 PSMB9 PSMC1 PSMC2 PSMC3 PSMC5 PSMC6 PSMD10 PSMD13 PSMD14 PSMD5 PSMD6 PSMD9 PSME2 PSME3 PSMF1 PSMG3 PSPH PTER PTGDS PTGES3 PTGR2 PTMS PTPA PTRHD1 PTS PUDP PURA PWP1 PXDN PYCARD PYM1 QDPR QNG1 QPRT QSOX1 RAB10 RAB11B RAB14 RAB1A RAB21 RAB5C RAB6A RAB7A RABEPK RABGEF1 RABGGTB RACK1 RAE1 RAN RANBP1 RAP1A RAP1GDS1 RBBP4 RBKS RBP1 RBP4 RBP5 RCC1 RCC2 RCN1 RDH16 REEP5 REEP6 REXO2 RGN RHOA RIDA RMDN2 RNASE2 RNASE6 RNASET2 RNH1 RNPEP RP2 RPA2 RPA3 RPEL1 RPIA RPL10A RPL11 RPL12 RPL13A RPL22 RPL23 RPL35A RPS10 RPS12 RPS13 RPS14 RPS15A RPS16 RPS19 RPS2 RPS20 RPS21 RPS24 RPS27A RPS3 RPS3A RPS4X RPS5 RPS7 RPSA RRM2B RSL1D1 RSU1 RTCB S100A11 S100A12 S100A13 S100A16 S100A4 S100A6 S100A8 S100A9 S100P SAE1 SAFB SAR1A SAT2 SBDS SCLY SCO1 SCRN3 SDC4 SDHB SDS SEC14L4 SEC23A SEC24A SEC24C SEC24D SELENBP1 SELENOP SEPHS1 SEPHS2 SERPINA1 SERPINA3 SERPINA4 SERPINA5 SERPINA6 SERPINA7 SERPINB1 SERPINB5 SERPINB9 SERPINC1 SERPIND1 SERPINE1 SERPINF1 SERPINF2 SERPING1 SERPINH1 SFN SGTA SH3BGRL2 SH3BGRL3 SH3GL1 SHMT1 SHPK SIAE SIRT5 SKIC8 SKP1 SLC25A24 SLC27A5 SMPDL3A SMU1 SNAPIN SNCA SNF8 SNRPA SNRPA1 SNRPB2 SNRPD2 SNRPD3 SNRPE SNTB1 SNX12 SNX3 SNX5 SNX6 SNX9 SOD1 SOD2 SOD3 SORBS3 SORD SP100 SPARC SPARCL1 SPATA20 SPP1 SPR SREK1 SRI SRM SRP9 SRSF11 SRSF2 SRXN1 SSBP1 ST13 STAM2 STAT5B STBD1 STK24 STMN1 STX4 SUB1 SUGT1 SULT1A1 SULT2A1 SUMF2 SUMO1 SUMO2 SUOX TAGLN TAGLN2 TANGO2 TAT TATDN1 TBC1D15 TBCB TBL1XR1 TCEA1 TCP1 TF TFAM TFRC TGFBI THBS1 THBS2 THOC3 THTPA THYN1 TIMCC TIMM13 TIMM8A TIMM8B TIMM9 TIMP1 TIPRL TMOD1 TMOD3 TMSB10 TNC TNPO1 TNXB TOLLIP TOM1 TOM1L1 TOR1AIP2 TP53I3 TPD52 TPD52L1 TPD52L2 TPI1 TPM1 TPP1 TPSAB1 TPT1 TRAPPC3 TRNT1 TSLIG1 TSNAX TST TSTD1 TTC19 TTC36 TTC38 TTPA TTR TUBA4A TUBB TUBB2A TUBB4B TWF1 TWF2 TXN TXN2 TXNDC12 TXNDC17 TXNDC5 TXNL1 TXNL4A TXNRD2 TYMP UAP1 UBA3 UBE2D2 UBE2E1 UBE2K UBE2L3 UBE2L6 UBE2M UBE2N UBE2V1 UBE2V2 UBFD1 UBL4A UCHL1 UCHL3 UFC1 UFD1 UFM1 UMPS UPB1 UPF3B UQCRFS1 UROC1 USP14 USP39 VASN VASP VAT1 VCAN VNN1 VPS26A VPS26B VPS28 VPS29 VPS4B VSNL1 VTI1B VTN VWA1 VWF WDR1 WDR77 XDH XPNPEP1 XPNPEP3 XPO1 XPOT XYLB YAP1 YBX1 YKT6 YWHAE ZPR1
